Gene lists read by software from the paper's tables and supplementary files (Rummagene). Names were converted to human gene symbols, whatever the organism studied; row order is not kept.

Genes (239): PPP5C APOBEC3A SKAP2 STS F10 METAP2 IL6 BCL2L1 REN TGFB2 RXRB CASP7 ADK APP IMPDH2 CA5B NR3C2 NR1H2 PDK2 NR1I3 THRA DUSP3 CA2 NOS2 F2 NFATC1 ESRRG G6PD HSPA8 TNNC1 ABL1 SQSTM1 NDUFS7 GAS1 BACE1 CTDSP1 MAPK1 CDC25B PRKN POU2F1 BAK1 HPN ADAM17 BAD PPARA HSD11B1 CA6 BAX PRKCQ CASP9 KCNJ6 CCN2 CA7 CYP2C8 EPS15 NQO2 PPP2R5C BCHE HCK TLR9 FGFR1 ALPL IGF1 HNF4G GPT ESRRA NFE2L2 IRS1 VDR RIPK2 FADD SULT1E1 CDK2 CCNA2 PINK1 PTPN11 CES2 PGF PARP1 ALOX15 PSD3 FKBP1A GFAP GC ADH5 ESR1 GPR35 NQO1 FNTA APOA2 LDHC CASP8 THRB RORA ITGAL KDR TTPA NCOA2 PROCR NDUFV3 AKR1C2 MAOA CES1 MAPK8 APAF1 GM2A OSCAR BCL2A1 PSAP PDE5A WAS HSD17B1 DPP4 HSP90AB1 CTSS PCNA ITK LCK NR1I2 GSK3B SRC AKR1C1 HPGDS PDE3B PTGS1 SMAD3 DUSP6 AKR1B1 SYK CASP3 PGR CTNNA1 SNCA MMP9 TGM3 S1PR2 KIT TRAF2 NDUFB6 FABP3 DNMT1 PIM1 INSR PDE4D PLAU XIAP FABP6 AKT1 C1QA GSR S100A9 PPCDC FSHR IL1B RARG CTSB PRKACA SULT2B1 SHBG TNFSF11 CRABP2 NOS3 MMP2 RARB MDM2 PDPK1 SDHA FASLG HNMT HMOX1 EGFR RARA MAPK14 C4B PTPN1 ARAP2 FABP7 EDN1 TGFB1 ALB NR2F2 TRAPPC3 ETV3 PNMT TP53 SEC14L2 ZAP70 GSTA1 JAK3 DPEP1 TEK CA5A BMP2 GSTP1 MAOB ADH1C TNF CA13 SOD2 CA12 IL2 MET BCL2 DHODH HNF4A CA4 ERBB4 TTR RBP4 GRB2 NR1H3 MMP13 MAP2K1 CASP1 PAH APOBEC3G PLIN1 PPP1CC PIK3R1 BLVRB COL1A1 HDAC8 HSP90AA1 MAPKAPK2 SULT2A1 NR3C1 PLIN5 GPX1 CHRM4 LSS FECH LCN2 HMGCR CAT NR1H4 PCTP ESR2 KIF11 SERPINA1
Column: Table_2.xlsx-Sheet1-Supplement_2_The_summary_of_putative_targets_of_CoQ10
Caption: were obtained after removing duplications from the PharmMapper, DrugBank, TargetNet and CTD databases ( **Supplementary 2**)  Click here for additional data file

Genes (12): APAF1 CAT TRAF2 GRB2 FADD MAPK14 PPARA SQSTM1 GSR KIT GFAP HMOX1
Column: Table_4.xlsx-Sheet1-Supplement_4_The_screening_strategy_of_hub_gene
Caption: obtained according to the median values of DC, BC, CC, EC, LAC, NC ( **Supplementary 4**)  Click here for additional data file

Genes (13): KIT BACE1 SQSTM1 GSR PINK1 CAT GFAP GRB2 APOA2 PPARA MAPK14 APAF1 HMOX1
Column: Table_4.xlsx-Sheet1-Unnamed_1
Caption: obtained according to the median values of DC, BC, CC, EC, LAC, NC ( **Supplementary 4**)  Click here for additional data file

Genes (13): PINK1 APAF1 TRAF2 MAPK14 CAT SQSTM1 GFAP JAK3 GSR GRB2 HMOX1 BACE1 PPARA
Column: Table_4.xlsx-Sheet1-Unnamed_2
Caption: obtained according to the median values of DC, BC, CC, EC, LAC, NC ( **Supplementary 4**)  Click here for additional data file

Genes (13): PPARA BACE1 CAT GFAP GRB2 FADD MAPK14 HMOX1 SQSTM1 TRAF2 GSR APAF1 ADH5
Column: Table_4.xlsx-Sheet1-Unnamed_3
Caption: obtained according to the median values of DC, BC, CC, EC, LAC, NC ( **Supplementary 4**)  Click here for additional data file

Genes (10): HMOX1 GRB2 FADD GSR TRAF2 SQSTM1 MAPK14 CAT PPARA JAK3
Column: Table_4.xlsx-Sheet1-Unnamed_4
Caption: obtained according to the median values of DC, BC, CC, EC, LAC, NC ( **Supplementary 4**)  Click here for additional data file

Genes (8): GSR CAT HMOX1 PPARA MAPK14 GRB2 SQSTM1 FADD
Column: Table_4.xlsx-Sheet1-Unnamed_5
Caption: obtained according to the median values of DC, BC, CC, EC, LAC, NC ( **Supplementary 4**)  Click here for additional data file

Genes (27): PPARA PINK1 SERPINA1 SQSTM1 CAT ESR2 CASP7 HMOX1 MAPK14 PLIN5 GFAP GRB2 APAF1 FABP3 HSD11B1 FADD TRAF2 BACE1 ADH5 DPP4 NDUFS7 NR1H3 JAK3 KIT APOA2 GSR TEK
Column: Table_3.xlsx-Sheet1-Supplement_3_The_topological_parameter_of_27_targets
Caption: plugin in Cytoscape, was used to analyze the topological parameters of the network ( **Supplementary 3**)  Click here for additional data file

Genes (7): HMOX1 CAT GRB2 MAPK14 GSR SQSTM1 PPARA
Column: fendo-13-813772.nxml--Targets; fendo-13-813772.nxml--Target
Caption: between CoQ10 and targets were calculated using g-MMPB/SA software. The results were shown in **Table 3**  Binding free energy of CoQ10 and targets (kJ/mol)CATPPARAMAPK14SQSTM1HMOX1GRB2GSR

Paper: PMC8874996
